Paper: PMC5920050
Source: Rummagene, which extracts columns of genes from supplementary tables. Genes are given as human symbols even where the study used another organism, and not in the table's order.

Column: 41598_2018_Article_24701.nxml--MM-Gene_Symbol
Caption: lncRNAs appears to be closely regulated, leading to a cis-regulatory relationship between the two transcripts28–**3**  Significant correlation among MM-genes and lncRNAs nearer than 4 Mb each otherFBXW7CCND2CUL4ACCR2WWOXMAFRELNPIK3CGPAX5KREMEN2CCL2STAT3RARAPMAIP1HGFAKT1DNMT1CD81PTGS2TNFRSF1APAK2ADAM9DICER1PTPN6BCL9HIST2H3CILF2DEPTORP2RX7CIITANESFCRL4DKK1MBL2NCAM1XPO1IFNL1TIMP1HAVCR2
Genes (39): PMAIP1 PTPN6 H3C14 PIK3CG DEPTOR PAX5 BCL9 CUL4A RELN P2RX7 WWOX HGF DICER1 CCND2 AKT1 CCL2 TIMP1 CCR2 MBL2 KREMEN2 CD81 PTGS2 NES CIITA RARA IFNL1 DNMT1 TNFRSF1A HAVCR2 ADAM9 MAF DKK1 FBXW7 XPO1 PAK2 NCAM1 FCRL4 STAT3 ILF2
